Gene lists read by software from the paper's tables and supplementary files (Rummagene). Names were converted to human gene symbols, whatever the organism studied; row order is not kept.

Genes (1526): A2M, AAK1, ABCC4, ABHD12, ABHD18, ABHD3, ABI1, ABL1, ABL2, ABR, ACACA, ACAP2, ACBD6, ACER3, ACIN1, ACSL1, ACSL4, ACTB, ACTG1, ACTR2, ACTR3, ACYP2, ADAM10, ADAM28, ADAM9, ADAP2, ADCY7, ADD1, ADGRB3, ADGRG1, ADK, ADNP, AFF1, AFF4, AFG2A, AFTPH, AGAP1, AGFG1, AGO3, AGO4, AGTPBP1, AHI1, AIG1, AKAP10, AKAP13, AKAP9, AKT3, ALCAM, ALOX5, ALPK1, AMBRA1, ANAPC16, ANK2, ANKFY1, ANKIB1, ANKRD10, ANKRD11, ANKRD12, ANKRD17, ANKRD44, ANKS1A, ANOS1, ANP32A, ANXA4, AOAH, AOPEP, AP1B1, AP2A2, AP3B1, APBA1, APBB1IP, APLP2, APMAP, APOC1, APOE, APOO, APPL2, ARAP2, ARB2A, ARFGEF1, ARGLU1, ARHGAP12, ARHGAP15, ARHGAP18, ARHGAP21, ARHGAP22, ARHGAP24, ARHGAP25, ARHGAP26, ARHGAP31, ARHGAP32, ARHGAP6, ARHGEF6, ARHGEF7, ARID1A, ARID1B, ARID2, ARID3A, ARID4A, ARID4B, ARID5B, ARIH1, ARL15, ARL17B, ARL5A, ARMC9, ARMH3, ARPC1B, ARPC2, ARPC3, ARRB1, ARRB2, ARSB, ASAH1, ASAP1, ASCC3, ASH1L, ASXL1, ASXL2, ATAD2B, ATF6, ATF7IP, ATF7IP2, ATG16L2, ATG4C, ATG7, ATM, ATP10D, ATP11A, ATP11B, ATP2A2, ATP2B1, ATP2B4, ATP2C1, ATP6V0A1, ATP6V0B, ATP8B4, ATP9B, ATR, ATRN, ATRX, ATXN1, ATXN10, ATXN2, ATXN7L1, AUTS2, AVL9, AXL, B2M, B3GNT5, B4GALT1, BABAM2, BACH1, BAZ1A, BAZ2B, BBX, BCAS3, BCL2, BCLAF1, BHLHE41, BICD1, BICRAL, BIN1, BIN2, BIRC6, BLNK, BLTP1, BMP2K, BMPR1A, BMPR2, BNC2, BNIP3L, BOD1L1, BPTF, BRAF, BRD10, BRD4, BRWD1, BTAF1, BTBD7, BTBD9, BTG1, C1QA, C1QB, C1QC, C2CD5, C3, C6orf62, CAB39, CACNA1A, CACNA1D, CACNB4, CACUL1, CALM1, CALR, CAMK1D, CAMK2D, CAMKMT, CAMSAP2, CAMTA1, CAP1, CAPZA1, CAPZA2, CAPZB, CARD11, CARD8, CARMIL1, CASK, CAST, CBFA2T2, CBL, CBLB, CBR4, CCAR1, CCDC88A, CCDC91, CCM2, CCND3, CCNI, CCNL1, CCNY, CCSER2, CD14, CD163L1, CD2AP, CD37, CD4, CD53, CD74, CD81, CD84, CD86, CDC27, CDC42SE2, CDK13, CDK19, CDK6, CDKAL1, CDYL, CEBPB, CELF1, CELF2, CEMIP2, CENPP, CEP170, CEP350, CERS6, CERT1, CFLAR, CHCHD3, CHD1, CHD2, CHD6, CHD7, CHD9, CHKA, CHN1, CHN2, CHPT1, CHST11, CHST15, CHSY3, CIITA, CLASP1, CLASP2, CLEC16A, CLEC2D, CLEC7A, CLIP2, CLTC, CMIP, CMKLR1, CMSS1, CMTM6, CMTM7, CNOT2, CNOT4, CNPY3, CNTNAP2, CNTRL, COA1, COG5, COMMD1, COMMD10, COP1, COPA, CORO1A, CORO1C, COTL1, CPEB3, CPEB4, CPED1, CPM, CPQ, CPVL, CRADD, CREB1, CREBBP, CRLF3, CSF1R, CSF2RA, CSF3R, CSGALNACT1, CSNK1A1, CSNK1E, CST3, CTBP2, CTNNA1, CTNNB1, CTSB, CTSC, CTSS, CTSZ, CTTNBP2, CTTNBP2NL, CUL1, CUL3, CUL5, CUX1, CWF19L2, CX3CR1, CYBA, CYFIP1, CYRIA, CYRIB, CYTH1, CYTH3, CYTH4, DAP3, DCAF5, DCAF6, DCTN4, DDX17, DDX46, DDX5, DENND1A, DENND3, DENND4A, DENND4C, DENND5A, DHRSX, DIAPH2, DIP2A, DIP2B, DISC1, DLG1, DLG2, DMXL1, DNAAF9, DNAJB14, DNAJB6, DNAJC13, DNAJC5, DNM2, DNMT3A, DOCK10, DOCK11, DOCK2, DOCK4, DOCK5, DOCK8, DPYD, DPYSL2, DSCAM, DST, DTNA, DTNB, DTNBP1, DYM, DYNC1H1, DYRK1A, EDA, EEA1, EEF1A1, EEF1D, EEIG2, EHBP1, EHMT1, EIF1, EIF2AK2, EIF4A2, EIF4G3, EIF5B, ELF1, ELF2, ELL2, ELMO1, ELP4, EML4, ENTPD1, EP300, EPB41, EPB41L2, EPB41L3, EPC1, EPS15, EPS8, EPSTI1, ERBIN, ERC1, ERC2, ERICH1, ERP44, ESF1, ETNK1, ETS2, ETV5, ETV6, EVI5, EVL, EXOC4, EXOC6, EXOC6B, EXT1, EYA3, FAF1, FAM120A, FAM120B, FAM135A, FAM13A, FAM13B, FAM149A, FAM168A, FAM177B, FAM193A, FAR1, FAR2, FARS2, FAU, FBXL17, FBXL20, FBXO11, FBXW11, FBXW7, FCGBP, FCGR1A, FCGR2A, FCGR3A, FCHSD2, FER, FEZ2, FGD2, FGD4, FHIT, FKBP5, FLI1, FLOT1, FMN1, FMNL1, FMNL2, FMNL3, FNBP1, FNBP1L, FNBP4, FNDC3A, FNDC3B, FNIP2, FOXJ3, FOXN3, FOXO3, FOXP1, FOXP2, FRMD4A, FRMD4B, FRYL, FSCN1, FTH1, FTL, FTO, FUS, FYB1, FYN, FYRD1, GAB1, GAB2, GALNT1, GALNT10, GALNT2, GAPDH, GAPVD1, GAREM1, GARNL3, GAS7, GATAD2B, GBF1, GCC2, GCNT2, GDI2, GGA2, GGNBP2, GIGYF2, GIT2, GLCCI1, GLDN, GLG1, GLS, GMDS, GNAI2, GNAQ, GNAS, GNB1, GNB4, GNG2, GNG7, GOLGA4, GOLGB1, GOLM2, GPATCH2L, GPATCH8, GPBP1, GPBP1L1, GPD2, GPHN, GPR155, GPR34, GPRIN3, GPX1, GRAMD1A, GRB2, GRID2, GRK3, GSAP, GSK3B, GSN, GTF2I, H2AC6, H3-3B, HAVCR2, HCK, HCLS1, HDAC4, HDAC8, HDAC9, HEATR5B, HECTD1, HECTD2, HELZ, HERC1, HERC2, HERC3, HERC4, HERPUD1, HIF1A, HIPK2, HIPK3, HIVEP3, HLA-A, HLA-B, HLA-C, HLA-DPA1, HLA-DPB1, HLA-DRA, HLA-DRB1, HLA-E, HMBOX1, HMGB1, HNRNPA2B1, HNRNPA3, HNRNPC, HNRNPD, HNRNPDL, HNRNPH1, HNRNPM, HOOK3, HP1BP3, HPGDS, HS3ST4, HSD17B12, HSP90AA1, HSP90AB1, HSP90B1, HSPA1A, HSPA1B, HTRA1, HTT, IBTK, ID2, IFI16, IFI44L, IFNGR1, IFNGR2, IGF2R, IGSF21, IKBKB, IKZF1, IL13RA1, IL17RA, IL18, IL1RAP, IL4R, IL6ST, IMMP2L, INPP4A, INPP5D, INTS10, INTS6, INVS, IQCB1, IQGAP2, IRAG2, IRAK3, IRF8, IRS2, ITCH, ITFG1, ITGA9, ITGAM, ITGAV, ITGAX, ITGB2, ITGB5, ITM2B, ITPR1, ITPR2, ITSN2, JAK1, JAK2, JARID2, JAZF1, JMJD1C, KANSL1, KANSL1L, KAT2B, KAT6A, KATNBL1, KBTBD12, KCNIP1, KCNIP4, KCNK13, KCNMA1, KCNQ1, KCNQ3, KCTD12, KCTD7, KDM2A, KDM2B, KDM5A, KDM6A, KHDRBS1, KHDRBS3, KIAA0232, KIAA0319L, KIAA0930, KIAA1328, KIDINS220, KIF16B, KIF2A, KIF5B, KLF12, KLF6, KLHL5, KMT2C, KMT2E, KPNA3, KPNB1, KRCC1, KTN1, KYNU, L3MBTL4, LAIR1, LAPTM5, LARGE1, LARP4B, LARP7, LAT2, LCOR, LCORL, LCP1, LCP2, LDLRAD4, LHFPL2, LIMS1, LINGO1, LMBRD1, LNPEP, LONP2, LPAR6, LPCAT2, LPIN2, LPP, LRBA, LRCH1, LRCH3, LRMDA, LRP1, LRP4, LRRFIP1, LRRK1, LRRK2, LSM14A, LST1, LUC7L3, LUZP1, LY86, LYN, LYST, MACF1, MACROD2, MACROH2A1, MAF, MAGI1, MAMDC2, MAML2, MAML3, MAN1A1, MAN2A1, MANBA, MAP2K1, MAP2K5, MAP3K1, MAP3K14, MAP3K2, MAP3K3, MAP3K5, MAP3K8, MAP4, MAP4K3, MAP4K4, MAP4K5, MAPK1, MAPKAP1, MARCHF1, MARCHF3, MARCHF7, MARCKS, MARK2, MARK3, MAX, MBD5, MBNL1, MBNL2, MBP, MBTD1, MCF2L, MCF2L2, MCPH1, MDM4, ME2, MED13, MED13L, MEF2A, MEF2C, MERTK, MFSD11, MGAT4A, MGAT5, MGST2, MIB1, MICU1, MICU2, MIS18BP1, MITF, MKLN1, MKNK1, MLLT10, MLLT6, MLXIP, MLXIPL, MOB1B, MON2, MORC3, MPHOSPH8, MPZL1, MRC1, MRTFA, MS4A6A, MSI2, MSN, MSR1, MSRA, MTDH, MTHFD1L, MTMR3, MTSS1, MTUS1, MVB12B, MYCBP2, MYH9, MYO1E, MYO1F, MYO5A, MYO9B, MYOF, N4BP2L2, NAALADL2, NACA, NAIP, NAP1L1, NAV2, NAV3, NBAS, NBEA, NBEAL1, NCK2, NCKAP1L, NCKAP5, NCOA1, NCOA2, NCOA3, NCOA7, NCOR1, NCOR2, NDFIP1, NEDD4L, NEK7, NEMF, NF1, NFAT5, NFATC2, NFATC3, NFE2L2, NFIA, NFIC, NFX1, NHSL1, NIBAN1, NIPBL, NKTR, NLK, NLRP1, NMT1, NPAS3, NPC1, NPC2, NPEPPS, NPL, NR3C1, NRDC, NRF1, NRP1, NSD1, NSD3, NSF, NSMCE2, NT5C2, NUAK1, NUCKS1, NUDT3, NUFIP2, NUMB, OGA, OGFRL1, OLR1, OSBPL1A, OSBPL3, OSBPL8, OSTF1, OXR1, P2RX7, P2RY12, P3H2, P4HA1, PABPC1, PACS1, PACSIN2, PADI2, PAFAH1B1, PAG1, PAK1, PAK2, PALD1, PAN3, PARP14, PARP4, PARP8, PARP9, PBRM1, PBX3, PCBP2, PCCA, PCDH9, PCED1B, PCM1, PCMTD1, PCNX1, PCNX2, PDCD6IP, PDE3B, PDE4B, PDE4D, PDE7A, PDE8A, PDGFC, PDS5A, PDS5B, PDSS2, PDXDC1, PEAK1, PELI1, PELI2, PFKFB3, PFN1, PGM5, PHACTR1, PHACTR2, PHACTR4, PHC2, PHC3, PHF14, PHF20, PHF21A, PHIP, PHKB, PHYKPL, PI4KA, PIAS1, PIBF1, PICALM, PIK3AP1, PIK3CA, PIK3CD, PIK3R1, PIK3R5, PILRA, PIP4K2A, PITPNA, PITPNB, PITPNC1, PKD2, PKM, PKN2, PLA2G4A, PLAGL1, PLCG2, PLCL2, PLD1, PLEKHA2, PLEKHA7, PLEKHO1, PLXDC2, PMS1, PNISR, PNN, POGZ, POLK, POU2F1, POU2F2, PPA2, PPARD, PPHLN1, PPIG, PPP1R12A, PPP1R12B, PPP1R21, PPP2R2A, PPP2R5C, PPP2R5E, PPP3CA, PPP3CC, PPP4R3A, PPP6R2, PPP6R3, PRAM1, PRDM2, PREX1, PRIM2, PRKAG2, PRKCA, PRKCB, PRKCE, PRKCH, PRKD3, PRKDC, PRKN, PRKX, PRMT2, PRP4K, PRPF38B, PRPF40A, PRRC2B, PRRC2C, PSAP, PSD3, PSMA1, PSME4, PTBP2, PTBP3, PTEN, PTGES3, PTK2, PTMA, PTPN12, PTPN2, PTPRA, PTPRC, PTPRE, PTPRJ, PUM1, PUM2, PUM3, PYGL, QKI, QTMAN, R3HCC1L, R3HDM1, R3HDM2, RAB10, RAB11A, RAB12, RAB1A, RAB2A, RAB31, RAB3GAP1, RAB6A, RAB7A, RABEP1, RABGAP1, RABGAP1L, RAC1, RAD51B, RAF1, RALGAPA1, RALGAPA2, RALY, RANBP2, RANBP9, RAP1A, RAP1B, RAP1GAP2, RAP1GDS1, RAPGEF1, RAPGEF2, RAPH1, RASA1, RASA2, RASA3, RASAL2, RASGEF1B, RASGEF1C, RASSF4, RASSF8, RB1, RBFOX1, RBM25, RBM26, RBM39, RBM47, RBM6, RBMS1, RBMX, RBPJ, RC3H1, RCBTB2, RCSD1, RECK, REL, RELCH, RERE, REV3L, RFX3, RFX7, RGL1, RGS1, RGS10, RGS12, RHBDF2, RHOQ, RHOT1, RIC1, RICTOR, RIN2, RIN3, RLF, RNF111, RNF115, RNF13, RNF130, RNF144B, RNF145, RNF149, RNF150, RNF213, RNF216, RNF38, RNMT, RNPC3, ROCK1, RORA, RPL10, RPL11, RPL13, RPL13A, RPL14, RPL15, RPL18, RPL19, RPL23, RPL23A, RPL27A, RPL28, RPL29, RPL3, RPL30, RPL31, RPL32, RPL34, RPL35, RPL36, RPL37A, RPL38, RPL41, RPL6, RPL7, RPL7A, RPL8, RPLP0, RPLP1, RPLP2, RPRD2, RPS11, RPS14, RPS15, RPS16, RPS17, RPS19, RPS2, RPS20, RPS23, RPS24, RPS25, RPS27, RPS27A, RPS3, RPS6, RPS6KA1, RPS6KA2, RPS6KA3, RPS6KC1, RPS8, RPS9, RPSA, RREB1, RSF1, RSRC1, RSRP1, RTN3, RTN4, RTTN, RUBCNL, RUFY3, RUNX1, RUNX2, RYR1, SAMD12, SAMD4A, SAMD9L, SAMHD1, SAMSN1, SARAF, SAT1, SBF2, SCAF11, SCAF8, SCAPER, SCFD1, SCFD2, SCIN, SCLT1, SDCCAG8, SDK1, SEC14L1, SEC22A, SEC24B, SEC31A, SEC62, SECISBP2, SEL1L, SELPLG, SEMA4D, SENP6, SEPTIN2, SEPTIN6, SEPTIN7, SERF2, SERPINB9, SESN1, SETBP1, SETD2, SETD5, SETX, SF1, SF3B1, SFMBT2, SGK1, SGMS1, SH2B3, SH3BGRL, SH3KBP1, SH3RF3, SH3TC1, SHPRH, SHTN1, SIK2, SIK3, SIL1, SIPA1L1, SIPA1L2, SIPA1L3, SKAP2, SKI, SKIC3, SLA, SLC11A1, SLC1A3, SLC25A13, SLC25A37, SLC26A3, SLC2A13, SLC2A3, SLC2A5, SLC38A10, SLC38A9, SLC39A10, SLC39A11, SLC4A7, SLC7A6, SLC8A1, SLC9A9, SLCO2B1, SLMAP, SLTM, SMAD2, SMAP1, SMAP2, SMARCA2, SMARCC1, SMCHD1, SMG1, SMURF1, SMURF2, SMYD3, SNCA, SND1, SNRNP70, SNX1, SNX13, SNX2, SNX29, SNX6, SNX9, SOAT1, SOCS6, SON, SORL1, SORT1, SOS1, SOS2, SP100, SP3, SPATA6, SPATS2L, SPECC1, SPG11, SPI1, SPIDR, SPIN1, SPOPL, SPP1, SPPL3, SPRED1, SPTLC2, SREBF2, SRGAP1, SRGAP2, SRGAP2B, SRGAP2C, SRGAP3, SRGN, SRPK2, SRRM2, SRSF11, SRSF5, SRSF7, SSBP2, SSH1, SSH2, ST3GAL1, ST3GAL6, ST6GAL1, ST6GALNAC3, ST8SIA4, STAB1, STAG1, STAG2, STARD13, STAT3, STAT6, STIM1, STK10, STK3, STK32B, STK38, STK4, STRBP, STRN3, STX12, STX7, STX8, SUCLG2, SUFU, SUMF1, SUPT3H, SUSD6, SWAP70, SYK, SYNDIG1, SYNRG, SYT1, SYT17, SYTL3, TAB2, TACC1, TAF15, TAF1D, TAF3, TANC1, TANC2, TANGO6, TANK, TAOK1, TAOK3, TASOR2, TAX1BP1, TBC1D1, TBC1D12, TBC1D14, TBC1D22A, TBC1D2B, TBC1D4, TBC1D5, TBC1D9, TBCK, TBL1XR1, TBXAS1, TCF12, TCF25, TCF4, TCF7L2, TENM4, TENT2, TET2, TET3, TFCP2, TFEC, TGFB1, TGFBR1, TGFBR2, THADA, THOC2, THRAP3, TIAM1, TIMM23B, TIMP2, TLE4, TLK1, TLN2, TLR1, TLR2, TM6SF1, TMBIM6, TMC8, TMCC1, TMCC3, TMEM106A, TMEM117, TMEM131, TMEM131L, TMEM156, TMEM163, TMEM165, TMEM65, TMSB10, TMSB4X, TNFAIP8, TNFRSF1A, TNFRSF1B, TNKS, TNRC18, TNRC6A, TNRC6B, TNS3, TOP1, TPK1, TPT1, TRA2A, TRA2B, TRAK1, TRANK1, TRAPPC9, TREM2, TRIM33, TRIM44, TRIO, TRIP12, TRMT1, TRPC4AP, TRPM2, TRPM7, TRPS1, TSPAN14, TTBK2, TTC14, TTC17, TTC28, TTC3, TTC7A, TUBA1B, TULP4, TUT4, TUT7, TXNIP, TXNRD1, TYMP, TYROBP, U2SURP, UBAC2, UBASH3B, UBB, UBC, UBE2D2, UBE2D3, UBE2E1, UBE2E2, UBE2H, UBE2K, UBE3C, UBR1, UBR2, UBR3, UBR5, UGGT2, UPF2, USP15, USP24, USP25, USP3, USP32, USP33, USP34, USP39, USP4, USP47, USP53, USP6NL, USP9X, UST, UTRN, UVRAG, VASH1, VAV1, VGLL4, VMP1, VOPP1, VPS13B, VPS13C, VPS13D, VPS53, VPS54, VPS8, VSIG4, VSIR, VTI1A, WAC, WAPL, WASF2, WASHC4, WDFY2, WDFY3, WDFY4, WDPCP, WDR37, WDR7, WDR70, WIPF1, WNK1, WNT2B, WSB1, WWOX, XAF1, XKR6, XPO1, XPO5, XPR1, XRCC5, XRN1, YAF2, YWHAH, ZBTB16, ZBTB20, ZC3HAV1, ZCCHC7, ZDHHC14, ZEB1, ZEB2, ZFAND3, ZFAND6, ZFC3H1, ZFHX3, ZFP36L1, ZFP36L2, ZFR, ZMAT3, ZMYM2, ZMYM4, ZMYND11, ZMYND8, ZNF106, ZNF148, ZNF207, ZNF280D, ZNF292, ZNF33A, ZNF407, ZNF518A, ZNF609, ZNF638, ZNF644, ZNF652, ZNF710, ZNF780B, ZNF846, ZNF90, ZNG1E, ZNRF2, ZRANB2, ZSWIM6
Column: TRC2-9-e12373-s011.xlsx-Table_S25_Mathys_Mic_DEGs-Gene
Caption: SUPPORTING INFORMATION  Click here for additional data file

Genes (1621): A2M, AAK1, ABCC4, ABHD12, ABHD18, ABHD3, ABI1, ABL1, ABL2, ABR, ACACA, ACAP2, ACBD6, ACER3, ACIN1, ACSL1, ACSL4, ACTB, ACTG1, ACTR2, ACTR3, ACYP2, ADAM10, ADAM28, ADAM9, ADAP2, ADCY7, ADD1, ADGRB3, ADGRG1, ADK, ADNP, ADPGK, AFF1, AFF4, AFG2A, AFTPH, AGAP1, AGFG1, AGO3, AGO4, AGTPBP1, AHCYL2, AHI1, AIG1, AKAP10, AKAP13, AKAP9, AKNA, AKR1A1, AKT3, ALCAM, ALOX5, ALOX5AP, ALPK1, AMBRA1, AMD1, ANAPC16, ANAPC5, ANK2, ANKFY1, ANKIB1, ANKRD10, ANKRD11, ANKRD12, ANKRD17, ANKRD44, ANKS1A, ANO10, ANOS1, ANP32A, ANXA4, AOAH, AOPEP, AP1B1, AP2A2, AP2B1, AP3B1, APBA1, APBB1IP, APLP2, APMAP, APOC1, APOE, APOO, APPL2, ARAP1, ARAP2, ARB2A, ARFGEF1, ARGLU1, ARHGAP12, ARHGAP15, ARHGAP18, ARHGAP21, ARHGAP22, ARHGAP24, ARHGAP25, ARHGAP26, ARHGAP31, ARHGAP32, ARHGAP6, ARHGEF10L, ARHGEF6, ARHGEF7, ARID1A, ARID1B, ARID2, ARID3A, ARID4A, ARID4B, ARID5B, ARIH1, ARIH2, ARL15, ARL17B, ARL5A, ARMH3, ARPC1B, ARPC2, ARPC3, ARRB1, ARRB2, ARSB, ASAH1, ASAP1, ASCC1, ASCC3, ASH1L, ASXL1, ASXL2, ATAD2B, ATF6, ATF7IP, ATF7IP2, ATG10, ATG16L2, ATG7, ATM, ATP10D, ATP11A, ATP13A3, ATP2A2, ATP2B1, ATP2B4, ATP2C1, ATP5F1E, ATP6V0A1, ATP8B1, ATP8B4, ATP9B, ATR, ATRN, ATRX, ATXN1, ATXN10, ATXN2, ATXN7, ATXN7L1, AUTS2, AVL9, AXL, B2M, B3GNT5, B4GALT1, BABAM2, BACH1, BAZ1A, BAZ2B, BBX, BCAR3, BCAS3, BCAT1, BCL2, BCLAF1, BHLHE41, BICD1, BICRAL, BIN1, BIN2, BIRC6, BLNK, BLTP1, BMP2K, BMPR1A, BMPR2, BNC2, BNIP3L, BOD1L1, BPTF, BRAF, BRD10, BRD4, BRWD1, BTAF1, BTBD7, BTBD9, BTG1, C1QA, C1QB, C1QC, C1orf162, C3, C6orf62, CAB39, CACNA1A, CACNA1D, CACNB4, CACUL1, CALM1, CALR, CAMK1D, CAMK2D, CAMKMT, CAMSAP2, CAMTA1, CAP1, CAPZA1, CAPZA2, CAPZB, CARD11, CARMIL1, CASK, CAST, CBFA2T2, CBFB, CBL, CBLB, CBR4, CCAR1, CCDC12, CCDC88A, CCDC91, CCM2, CCND3, CCNI, CCNL1, CCNY, CCSER2, CD14, CD2AP, CD37, CD4, CD53, CD58, CD74, CD81, CD84, CD86, CD99, CDC14B, CDC27, CDC42SE2, CDK13, CDK19, CDK6, CDKAL1, CDYL, CEBPB, CELF1, CELF2, CEMIP2, CENPP, CEP170, CEP350, CERS6, CERT1, CFDP1, CFLAR, CHCHD3, CHD1, CHD2, CHD6, CHD7, CHD9, CHKA, CHN2, CHPT1, CHST11, CHST15, CHSY1, CHSY3, CIITA, CLASP1, CLASP2, CLEC16A, CLEC2D, CLEC7A, CLIP2, CLTC, CMIP, CMSS1, CMTM6, CMTM7, CNOT2, CNOT4, CNTNAP2, CNTRL, COG5, COMMD1, COMMD10, COP1, COPA, CORO1A, COTL1, CPEB3, CPEB4, CPED1, CPM, CPQ, CPVL, CRADD, CREB1, CREBBP, CREBRF, CRLF3, CSF1R, CSF2RA, CSF3R, CSGALNACT1, CSNK1A1, CSNK1E, CST3, CTBP2, CTNNA1, CTNNB1, CTSB, CTSC, CTSS, CTTNBP2, CTTNBP2NL, CUL1, CUL3, CUL4A, CUL5, CUX1, CWC27, CWF19L2, CX3CR1, CYBA, CYFIP1, CYRIA, CYRIB, CYTH1, CYTH4, DAP3, DCAF5, DCAF6, DCTN4, DDB2, DDIT4, DDX10, DDX17, DDX21, DDX46, DDX5, DEF6, DENND1A, DENND3, DENND4A, DENND4C, DENND5A, DHRS3, DHRSX, DIAPH2, DICER1, DIP2A, DIP2B, DIS3L2, DISC1, DLG1, DLG2, DMXL1, DNAAF9, DNAJB14, DNAJC13, DNAJC5, DNM2, DNMT3A, DOCK10, DOCK11, DOCK2, DOCK4, DOCK5, DOCK8, DPYD, DPYSL2, DSCAM, DSE, DST, DTNA, DTNB, DTNBP1, DYM, DYNC1H1, DYRK1A, E2F3, EBI3, EDA, EEA1, EEF1A1, EEIG2, EHMT1, EIF1, EIF2AK2, EIF2B3, EIF4A2, EIF4G3, EIF5B, ELAVL1, ELF1, ELF2, ELL2, ELMO1, ELP4, EML4, ENOX2, ENTPD1, EP300, EPB41, EPB41L2, EPB41L3, EPC1, EPS15, EPS8, EPSTI1, ERBIN, ERC1, ERC2, ERICH1, ESF1, ETFA, ETS2, ETV5, ETV6, EVI5, EVL, EXOC4, EXOC6, EXOC6B, EXT1, EYA3, F13A1, FAF1, FAM120A, FAM120B, FAM135A, FAM13A, FAM13B, FAM149A, FAM168A, FAM177B, FAM193A, FAR1, FAR2, FARS2, FAU, FBXL17, FBXL20, FBXO11, FBXO42, FBXW11, FBXW7, FCGBP, FCGR1A, FCGR2A, FCGR3A, FCHO2, FCHSD2, FER, FEZ2, FGD2, FGD4, FHIT, FKBP15, FKBP5, FLI1, FLOT1, FMN1, FMNL1, FMNL2, FMNL3, FNBP1, FNBP1L, FNBP4, FNDC3A, FNDC3B, FNIP2, FOS, FOXJ3, FOXN3, FOXO3, FOXP1, FOXP2, FRMD4A, FRMD4B, FRYL, FTH1, FTL, FTO, FUS, FUT8, FYB1, FYRD1, GAB1, GAB2, GALNT10, GALNT2, GAPDH, GAPVD1, GAREM1, GARNL3, GAS7, GATAD2B, GBF1, GCC2, GCNT2, GDI2, GGA2, GIGYF2, GIT2, GLDN, GLG1, GLS, GMDS, GNAI2, GNAQ, GNAS, GNB1, GNB4, GNG2, GNG7, GNPTAB, GOLGA4, GOLM2, GON4L, GPATCH2L, GPATCH8, GPBP1, GPBP1L1, GPD2, GPHN, GPR34, GPRIN3, GPX1, GRAMD1A, GRB2, GRID2, GRK3, GSAP, GSK3B, GSN, GTF2I, H2AC6, H2BC18, H3-3B, HAVCR2, HCK, HCLS1, HDAC4, HDAC8, HDAC9, HEATR5B, HECTD1, HECTD2, HELZ, HERC1, HERC2, HERC3, HERC4, HERPUD1, HIF1A, HIPK2, HIPK3, HIVEP3, HK1, HLA-A, HLA-B, HLA-C, HLA-DMB, HLA-DPA1, HLA-DPB1, HLA-DRA, HLA-DRB1, HLA-E, HM13, HMBOX1, HMGB1, HNRNPA2B1, HNRNPA3, HNRNPC, HNRNPD, HNRNPDL, HNRNPM, HOOK3, HP1BP3, HS3ST4, HSD17B12, HSP90AA1, HSP90AB1, HSP90B1, HSPA1A, HSPA1B, HTT, IBTK, ID2, IFI16, IFI44L, IFNAR2, IFNGR1, IFNGR2, IGF2R, IGSF21, IKBKB, IKZF1, IL13RA1, IL17RA, IL18, IL1RAP, IL4R, IL6ST, IMMP2L, INPP4A, INPP5D, INTS10, INTS6, INVS, IQCB1, IQGAP2, IRAG2, IRAK3, IRF2, IRF8, IRS2, ITCH, ITFG1, ITGA9, ITGAL, ITGAM, ITGAV, ITGAX, ITGB2, ITM2B, ITPR1, ITPR2, ITSN1, ITSN2, IWS1, JAK1, JAK2, JAK3, JARID2, JAZF1, JMJD1C, KANSL1, KANSL1L, KAT2B, KAT6A, KATNBL1, KBTBD12, KCNIP1, KCNIP4, KCNK13, KCNMA1, KCNMB1, KCNQ1, KCNQ3, KCTD12, KCTD7, KDM2A, KDM3B, KDM5A, KDM6A, KHDRBS1, KHDRBS3, KIAA0232, KIAA0319L, KIAA0930, KIAA1328, KIDINS220, KIF16B, KIF5B, KLF12, KLF6, KLHL2, KLHL5, KMT2A, KMT2C, KMT2E, KMT5B, KPNA1, KPNA3, KPNA6, KPNB1, KTN1, L3MBTL4, LAIR1, LAPTM5, LARGE1, LARP1, LARP4B, LARP7, LAT2, LCOR, LCORL, LCP2, LDLRAD4, LHFPL2, LIMK2, LIMS1, LINGO1, LITAF, LMBRD1, LNPEP, LONP2, LPAR5, LPAR6, LPCAT2, LPIN2, LPP, LRBA, LRCH1, LRCH3, LRMDA, LRP1, LRP4, LRRFIP1, LRRK1, LSM14A, LST1, LUC7L3, LUZP1, LY86, LYN, LYST, MACF1, MACROD2, MACROH2A1, MAD1L1, MAF, MAGI1, MAML2, MAML3, MAN1A1, MAN1A2, MAN2A1, MANBA, MAP2K1, MAP2K5, MAP3K14, MAP3K2, MAP3K3, MAP3K5, MAP3K8, MAP4, MAP4K3, MAP4K4, MAP4K5, MAPK1, MAPKAP1, MAPRE2, MARCHF1, MARCHF3, MARCHF6, MARCHF7, MARK2, MARK3, MBD5, MBNL1, MBNL2, MBP, MBTD1, MCF2L, MCF2L2, MCPH1, MDM4, ME2, MED13, MED13L, MED27, MEF2A, MEF2C, MERTK, MGA, MGAT4A, MGAT5, MGMT, MGST2, MIB1, MICU2, MILR1, MIS18BP1, MKLN1, MKNK1, MLLT10, MLXIP, MLXIPL, MMP24OS, MOB1B, MON2, MORC3, MORF4L1, MPHOSPH8, MPZL1, MRC1, MRTFA, MS4A6A, MSI2, MSN, MSR1, MSRA, MTDH, MTF2, MTHFD1L, MTMR3, MTSS1, MTUS1, MVB12B, MX2, MYCBP2, MYH9, MYO1E, MYO1F, MYO5A, MYO9A, MYO9B, MYOF, N4BP2L2, NAA15, NAALADL2, NACA, NAIP, NAV2, NAV3, NBAS, NBEA, NBEAL1, NBPF19, NCK2, NCKAP1L, NCKAP5, NCOA1, NCOA2, NCOA3, NCOA7, NCOR1, NCOR2, NDFIP1, NDUFAF6, NEDD4L, NEDD9, NEMF, NF1, NFAT5, NFATC2, NFATC3, NFE2L2, NFIA, NFIC, NFKB1, NFX1, NHSL1, NIBAN1, NIPBL, NKTR, NLK, NLRP1, NMT1, NOL4L, NPC1, NPEPPS, NPL, NR3C1, NRDC, NRF1, NRP1, NSD1, NSD3, NSF, NSMAF, NSMCE2, NT5C2, NUBPL, NUCKS1, NUDT3, NUMB, NUP160, NUP42, OGA, OGFRL1, OLA1, OLR1, OSBPL1A, OSBPL3, OSBPL8, OSBPL9, OSTF1, OTULINL, OXR1, P2RX4, P2RX7, P2RY12, P3H2, P4HA1, PABPC1, PACS1, PACSIN2, PADI2, PAFAH1B1, PAG1, PAK1, PAK2, PALD1, PAN3, PARG, PARP14, PARP4, PARP8, PARP9, PBRM1, PCCA, PCDH9, PCED1B, PCM1, PCMTD1, PCNX1, PCNX2, PDCD6IP, PDE3B, PDE4B, PDE4D, PDE7A, PDE8A, PDGFC, PDS5A, PDS5B, PDSS2, PDXDC1, PEAK1, PELI1, PFKFB3, PFN1, PGK1, PGM5, PHACTR1, PHACTR2, PHACTR4, PHC2, PHC3, PHF14, PHF20, PHF21A, PHIP, PHKB, PHYKPL, PI4KA, PIAS1, PIBF1, PICALM, PIGN, PIK3AP1, PIK3CD, PIK3R1, PIK3R5, PILRA, PIP4K2A, PITPNA, PITPNB, PITPNC1, PJA2, PKD2, PKM, PKN2, PLA2G4A, PLAGL1, PLCG2, PLCL2, PLD1, PLEKHA2, PLEKHA7, PLEKHO1, PLXDC2, PMS1, PNISR, PNN, POGZ, POLK, POU2F1, POU2F2, PPARD, PPFIA1, PPHLN1, PPIA, PPIG, PPM1B, PPP1R12A, PPP1R12B, PPP1R21, PPP2R5C, PPP2R5E, PPP3CA, PPP3CC, PPP4R3A, PPP6R2, PPP6R3, PRAM1, PRDM2, PREX1, PRIM2, PRKAG2, PRKCA, PRKCB, PRKCE, PRKCH, PRKD3, PRKDC, PRKN, PRMT2, PRP4K, PRPF38B, PRRC2B, PRRC2C, PSAP, PSD3, PSMA1, PSME4, PTBP2, PTBP3, PTEN, PTGES3, PTK2, PTK2B, PTMA, PTPN12, PTPN2, PTPRA, PTPRC, PTPRD, PTPRE, PTPRJ, PUM1, PUM2, PUM3, PYGL, QKI, QSER1, QTMAN, R3HCC1L, R3HDM1, R3HDM2, RAB10, RAB11A, RAB12, RAB1A, RAB20, RAB2A, RAB31, RAB3GAP1, RAB3GAP2, RAB6A, RAB7A, RABEP1, RABGAP1, RABGAP1L, RAC1, RAD51B, RAF1, RALGAPA1, RALGAPA2, RALY, RANBP2, RANBP9, RAP1A, RAP1B, RAP1GAP2, RAP1GDS1, RAPGEF1, RAPGEF2, RAPH1, RASA1, RASA2, RASA3, RASAL2, RASGEF1B, RASGEF1C, RASSF4, RASSF8, RB1, RBFOX1, RBM25, RBM26, RBM33, RBM39, RBM47, RBM6, RBMS1, RBMX, RBPJ, RC3H1, RCBTB2, RCSD1, RECK, REL, RELCH, RERE, RFX3, RFX7, RGL1, RGS1, RGS10, RGS12, RHBDF2, RHOA, RHOQ, RHOT1, RIC1, RICTOR, RIN2, RIN3, RLF, RNF111, RNF115, RNF13, RNF130, RNF144B, RNF145, RNF149, RNF150, RNF213, RNF216, RNF38, RNMT, RNPC3, ROCK1, ROCK2, RORA, RPAP2, RPL10, RPL10A, RPL11, RPL13, RPL13A, RPL14, RPL15, RPL18, RPL19, RPL23, RPL23A, RPL27A, RPL28, RPL29, RPL3, RPL31, RPL32, RPL38, RPL41, RPL6, RPLP0, RPLP1, RPLP2, RPRD1A, RPRD2, RPS11, RPS14, RPS15, RPS16, RPS19, RPS2, RPS20, RPS23, RPS24, RPS25, RPS27, RPS27A, RPS3, RPS6, RPS6KA1, RPS6KA2, RPS6KA3, RPS6KA5, RPS6KC1, RPS8, RPS9, RREB1, RSF1, RSRC1, RSRP1, RTN3, RTN4, RTTN, RUBCNL, RUFY3, RUNX1, RUNX2, RYR1, S100A11, SAMD12, SAMD9L, SAMHD1, SAMSN1, SARAF, SAT1, SBF2, SCAF11, SCAF8, SCAMP2, SCAPER, SCFD1, SCFD2, SCIN, SCLT1, SDCCAG8, SDK1, SEC11A, SEC14L1, SEC22A, SEC62, SECISBP2, SEL1L, SEMA4D, SENP6, SEPTIN2, SEPTIN6, SEPTIN7, SERF2, SERP1, SERPINB6, SERPINB9, SESN1, SETBP1, SETD2, SETD5, SETX, SF1, SFMBT2, SFSWAP, SGK1, SGMS1, SH2B3, SH3BGRL, SH3KBP1, SH3RF3, SH3TC1, SHPRH, SHTN1, SIK3, SIL1, SIPA1L1, SIPA1L2, SIPA1L3, SKAP2, SKI, SKIC3, SLA, SLC11A1, SLC12A6, SLC1A3, SLC25A13, SLC25A37, SLC26A3, SLC2A13, SLC2A3, SLC2A5, SLC38A10, SLC38A9, SLC39A11, SLC4A7, SLC7A6, SLC8A1, SLC9A9, SLCO2B1, SLMAP, SLTM, SMAD2, SMAP1, SMAP2, SMARCA2, SMARCC1, SMCHD1, SMG1, SMG6, SMURF1, SMURF2, SMYD3, SNAP23, SNCA, SND1, SNRNP70, SNX13, SNX2, SNX29, SNX6, SNX9, SOAT1, SOCS6, SON, SORL1, SORT1, SOS1, SOS2, SP100, SP3, SPATA6, SPECC1, SPG11, SPG7, SPI1, SPIDR, SPIN1, SPNS2, SPP1, SPPL2A, SPPL3, SPRED1, SPRED2, SPTLC2, SRBD1, SREBF2, SRGAP1, SRGAP2, SRGAP2B, SRGAP2C, SRGAP3, SRGN, SRPK2, SRRM2, SRSF11, SRSF4, SRSF5, SRSF7, SSBP2, SSH1, SSH2, ST3GAL1, ST3GAL3, ST3GAL5, ST3GAL6, ST6GAL1, ST6GALNAC3, ST8SIA4, STAB1, STAG1, STAG2, STARD13, STAT3, STAT6, STIM1, STK10, STK3, STK32B, STK4, STRBP, STRN3, STX12, STX7, STX8, SUCLG2, SUFU, SUMF1, SUPT3H, SUSD6, SUZ12, SWAP70, SYK, SYNDIG1, SYNRG, SYT1, SYT17, SYTL3, TAB2, TACC1, TAF1, TAF15, TAF1D, TAF3, TAL1, TANC1, TANC2, TANGO6, TANK, TAOK1, TAOK3, TASOR2, TAX1BP1, TBC1D1, TBC1D12, TBC1D14, TBC1D22A, TBC1D2B, TBC1D4, TBC1D5, TBC1D8, TBC1D9, TBCK, TBL1XR1, TBXAS1, TCF12, TCF25, TCF4, TCF7L2, TDRD3, TENM4, TENT2, TET2, TET3, TFCP2, TFEC, TG, TGFB1, TGFBR1, TGFBR2, THADA, THOC2, THRAP3, TIAM1, TIAM2, TIMM23B, TIMP2, TLE4, TLK1, TLN2, TLR1, TLR2, TM6SF1, TM9SF2, TM9SF3, TMBIM6, TMC6, TMC8, TMCC1, TMCC3, TMEM106A, TMEM117, TMEM131, TMEM131L, TMEM156, TMEM163, TMEM165, TMEM65, TMSB10, TMSB4X, TNFAIP8, TNFRSF1A, TNFRSF1B, TNKS, TNRC18, TNRC6A, TNRC6B, TNS3, TOP1, TPK1, TPT1, TRA2A, TRA2B, TRAK1, TRANK1, TRAPPC9, TREM2, TRERF1, TRIM13, TRIM22, TRIM33, TRIM44, TRIO, TRIP12, TRMT1, TRPC4AP, TRPM2, TRPM7, TRPS1, TSC22D2, TSPAN14, TTBK2, TTC14, TTC17, TTC28, TTC3, TTC7A, TTC7B, TUBA1B, TULP4, TUT4, TUT7, TXNIP, TXNRD1, TYMP, TYROBP, U2SURP, UBA3, UBAC2, UBASH3B, UBC, UBE2B, UBE2D2, UBE2D3, UBE2E1, UBE2E2, UBE2K, UBE2R2, UBE3C, UBE4B, UBR1, UBR2, UBR3, UBR5, UBXN4, UGGT2, ULK4, UPF2, URI1, USP15, USP24, USP3, USP32, USP33, USP34, USP39, USP4, USP47, USP53, USP6NL, USP8, USP9X, UST, UTRN, UTY, UVRAG, VASH1, VAV1, VGLL4, VMP1, VOPP1, VPS13B, VPS13C, VPS13D, VPS35L, VPS41, VPS45, VPS53, VPS54, VPS8, VRK2, VSIG4, VSIR, VTI1A, WAC, WAPL, WASF2, WASHC4, WDFY2, WDFY3, WDFY4, WDPCP, WDR33, WDR7, WDR70, WIPF1, WNK1, WNT2B, WSB1, WWOX, WWP1, WWP2, XAF1, XKR6, XPO1, XPO4, XPO5, XPR1, XRCC5, XRN1, XRN2, YAF2, YLPM1, YWHAE, YWHAH, ZBTB16, ZBTB20, ZBTB35, ZC3H13, ZC3HAV1, ZCCHC7, ZDHHC14, ZEB1, ZEB2, ZFAND3, ZFAND6, ZFC3H1, ZFHX3, ZFP36, ZFP36L1, ZFP36L2, ZFR, ZKSCAN1, ZMAT3, ZMYM2, ZMYM4, ZMYND8, ZNF106, ZNF148, ZNF207, ZNF254, ZNF280D, ZNF292, ZNF33A, ZNF407, ZNF518A, ZNF609, ZNF638, ZNF644, ZNF652, ZNF710, ZNF721, ZNF780B, ZNF846, ZNG1E, ZNRF2, ZRANB2, ZSWIM6, ZXDC, ZZZ3
Column: TRC2-9-e12373-s011.xlsx-Table_S26_Mathys_Mic_Male_DEGs-Gene
Caption: SUPPORTING INFORMATION  Click here for additional data file

Paper: PMC9983144 (part 1 of 3)
